Paper: PMC5557254
Source: Rummagene, which extracts columns of genes from supplementary tables. Genes are given as human symbols even where the study used another organism, and not in the table's order.

Column: 12864_2017_Article_3959.nxml--Abbrev
Caption: S-methylmethionine (SMM). Enzyme types and associated cofactors are shown in italics (refer to Table **1**)  List enzyme abbreviations and corresponding EC numbersBADHBHMTCDHDMGDHGNMTMATMSMTHFRSAHHSAM metSARDHSHMT
Genes (8): CHDH, DMGDH, MTHFR, AHCY, GNMT, SARDH, MTR, BHMT

Column: 12864_2017_3959_MOESM2_ESM.xlsx-TableS4-Unnamed_2
Caption: in the coral genome, protein sequences from the diatom Fragilariopsis cylindrus v1.0 (algal pathway) [1**2**]  Table S4. A. millepora genes differentially expressed in response to hyposaline stress. Table S5. A. millepora aldehyde dehydrogenases that were differentially expressed in response to hyposaline stress, independent of the time factor. Table S6. A. millepora proteasome genes differentially expressed in response to hyposaline stress. (XLSX 81 kb)
Genes (21): ENOPH1, AOC1, TAT, CHDH, BHMT, DMGDH, SRM, MTHFR, ADI1, ODC1, MTR, AHCY, AMD1, ETNPPL, AKR1A1, IL4I1, GPT, GNMT, SARDH, CBR1, CTH
